Paper: PMC10142382
Gene lists read by software from the paper's tables and supplementary files (Rummagene). Names were converted to human gene symbols, whatever the organism studied; row order is not kept.

Column: medicina-59-00700.nxml--Gene_Symbol
Caption: Table 2 and **Table 3**  Functions of identified and investigated genes involved in stress urinary incontinenceANO1APOEBGNBICD2COL17A1DCNEDN1FMODGBAGOSR1GRB2KRT16MARCOPKP1SKALP (PI3)STAT3STX10
Genes (16): ANO1 APOE BGN BICD2 COL17A1 DCN EDN1 FMOD GBA1 GOSR1 GRB2 KRT16 MARCO PKP1 STAT3 STX10
